Paper: PMC5806898 (part 2 of 2)
Gene lists read by software from the paper's tables and supplementary files (Rummagene). Names were converted to human gene symbols, whatever the organism studied; row order is not kept.

Column: pbio.2004411.s003.xlsx-MR_plot_data-Gene_names
Genes (1990): AAAS AARS1 AARS2 ABCB6 ABCB7 ABCC1 ABCC2 ABCC4 ABCD1 ABCD3 ABCE1 ABCF1 ABCF2 ABCF3 ABCG2 ABHD10 ABHD16A ABI1 ACAA1 ACAA2 ACACA ACAD9 ACADM ACADSB ACADVL ACAT1 ACAT2 ACLY ACO2 ACOT13 ACOT2 ACOT9 ACOX1 ACP2 ACSF2 ACSF3 ACSL3 ACSL4 ACTB ACTG1 ACTN1 ACTN4 ACTR1A ACTR2 ACTR3 ADAM9 ADAR ADGRG2 ADPGK AFAP1 AFG2A AFG2B AFG3L2 AGL AGO2 AGPS AGRN AHCY AHCYL1 AHNAK AHNAK2 AHSA1 AIFM1 AIFM2 AIMP1 AIMP2 AK2 AK4 AKAP13 AKR1B1 ALDH18A1 ALDH3A2 ALDH3B1 ALDH5A1 ALDH6A1 ALDH7A1 ALDH9A1 ALDOA ALDOC ALG1 ALG5 ALYREF ANAPC7 ANKFY1 ANKHD1 ANKLE2 ANKRD17 ANKZF1 ANLN ANP32A ANP32B ANTXR1 ANXA1 ANXA11 ANXA5 ANXA6 AP1B1 AP1G1 AP1M1 AP2A1 AP2A2 AP2B1 AP2M1 AP3B1 AP3D1 AP3M1 APEX1 API5 APLP2 APMAP APOBEC3C APRT AQR ARCN1 ARF1 ARF4 ARFGAP1 ARFGAP2 ARFGEF2 ARHGAP1 ARHGAP17 ARHGDIA ARHGEF2 ARL1 ARL6IP5 ARL8A ARPC1B ARPC2 ARPC3 ARPC4 ARPC5 ARPC5L ASCC3 ASNS ASPH ASS1 ATAD1 ATAD3A ATAD3B ATIC ATL2 ATL3 ATP11C ATP13A1 ATP1A1 ATP1B1 ATP1B3 ATP2A2 ATP2B1 ATP2C1 ATP5F1A ATP5F1B ATP5F1C ATP5ME ATP5MG ATP5PB ATP5PD ATP5PO ATP6AP1 ATP6AP2 ATP6V0A1 ATP6V0A2 ATP6V0C ATP6V0D1 ATP6V1A ATP6V1B2 ATP6V1C1 ATP9A ATPAF1 ATXN10 ATXN2 ATXN2L AUP1 B2M B4GALT1 B4GAT1 BAG2 BAIAP2 BAIAP2L1 BANF1 BASP1 BCAP31 BCAS2 BCCIP BCKDHA BCKDHB BCL2L13 BCLAF1 BET1 BIN1 BLMH BPNT2 BRIX1 BSG BST2 BTF3 BTF3L4 BUB3 BUD31 BYSL BZW1 BZW2 C17orf75 C1QBP C8orf33 CAB39 CACYBP CAD CALD1 CALM1 CALR CALU CAMK2D CAMK2G CAND1 CANX CAP1 CAPG CAPNS1 CAPRIN1 CAPZA1 CAPZA2 CAPZB CARMIL1 CARS1 CARS2 CAST CAT CAV1 CAVIN1 CAVIN3 CBR1 CC2D1A CCDC124 CCDC47 CCDC51 CCNB1 CCT2 CCT3 CCT4 CCT5 CCT6A CCT7 CCT8 CD109 CD2AP CD44 CD55 CD59 CD63 CD9 CDC123 CDC27 CDC37 CDC42 CDC42BPB CDC42EP4 CDC50A CDC5L CDK1 CDK12 CDK2 CDK5RAP3 CDV3 CELF1 CENPF CEP170 CEP55 CFL1 CHCHD3 CHID1 CHLSN CHMP4B CHORDC1 CIRBP CISD1 CISD2 CIT CKAP2 CKAP4 CKAP5 CKB CKMT1A CLASP1 CLASP2 CLCC1 CLCN7 CLIC1 CLIC4 CLINT1 CLPB CLPTM1 CLPTM1L CLPX CLTA CLTC CLU CLUH CMPK1 CMSS1 CNBP CNOT1 CNOT10 CNOT11 CNOT12 CNOT2 CNOT3 CNOT7 CNOT8 CNOT9 CNP CNPY2 CNPY3 COASY COBL COL12A1 COL5A1 COLGALT1 COMT COPA COPB1 COPB2 COPE COPG1 COPG2 COPS2 COPS4 COPS5 COPZ1 CORO1B CORO1C COTL1 COX4I1 COX5A COX6B1 COX6C CPD CPNE3 CPNE8 CPOX CPS1 CPSF6 CPSF7 CPT1A CPT2 CRELD2 CRIP1 CRIP2 CRTAP CRYZ CS CSDE1 CSE1L CSK CSNK1A1 CSNK2A2 CSNK2B CSRP1 CTNNA1 CTNND1 CTPS1 CTSA CTSB CTSC CTSD CTSZ CTTN CUL1 CUL2 CUL3 CUL4A CWF19L1 CYB5B CYB5R1 CYB5R3 CYC1 CYCS CYFIP1 CYP51A1 CYRIB DAB2 DAG1 DAP DAP3 DARS1 DARS2 DAZAP1 DBN1 DBR1 DBT DCAKD DCP1A DCTN1 DCTN2 DCTN4 DDAH1 DDB1 DDOST DDR2 DDRGK1 DDX1 DDX17 DDX18 DDX19A DDX20 DDX21 DDX23 DDX24 DDX28 DDX39B DDX3X DDX46 DDX47 DDX5 DDX56 DDX6 DECR1 DENND4C DERA DHCR24 DHCR7 DHODH DHRS4 DHRS7 DHTKD1 DHX15 DHX16 DHX29 DHX30 DHX36 DHX57 DHX8 DHX9 DIAPH1 DIAPH3 DIMT1 DIP2B DKC1 DLAT DLD DLG1 DLG5 DLST DNAAF10 DNAJA1 DNAJA2 DNAJA3 DNAJB1 DNAJB11 DNAJB12 DNAJB4 DNAJC10 DNAJC11 DNAJC13 DNAJC2 DNAJC3 DNAJC7 DNAJC8 DNAJC9 DNASE2 DNM1L DNM2 DNMT1 DOCK1 DOCK5 DOCK7 DOCK9 DPM1 DRG1 DRG2 DSG2 DSP DST DSTN DTYMK DUSP12 DYNC1H1 DYNC1I2 DYNC1LI1 DYNC1LI2 DYNLL1 DYNLT3 EBNA1BP2 EBP ECE1 ECH1 ECHDC1 ECHS1 ECI1 ECI2 ECPAS ECSIT ECT2 EDC3 EDC4 EDF1 EEF1B2 EEF1D EEF1E1 EEF1G EEF2 EEFSEC EFHD2 EFTUD2 EGFR EHD1 EHD2 EHD4 EIF1 EIF2A EIF2AK2 EIF2AK4 EIF2B1 EIF2B2 EIF2B3 EIF2B5 EIF2D EIF2S1 EIF2S2 EIF2S3 EIF3A EIF3B EIF3D EIF3E EIF3F EIF3G EIF3H EIF3I EIF3J EIF3K EIF3L EIF3M EIF4A1 EIF4A2 EIF4A3 EIF4B EIF4E EIF4E2 EIF4ENIF1 EIF4G1 EIF4G2 EIF4H EIF5 EIF5B EIF6 ELAC2 ELAVL1 ELMO2 ELOC ELOVL5 ELP1 EMC1 EMC2 EMC7 EMD EMG1 EML4 ENAH ENDOD1 ENO1 EPB41L1 EPB41L2 EPHX1 EPPK1 EPRS1 EPS15L1 ERAL1 ERAP1 ERC1 ERCC3 ERGIC1 ERGIC2 ERGIC3 ERH ERLIN1 ERLIN2 ERMP1 ERO1A ERP29 ERP44 ESYT1 ESYT2 ETF1 ETFA ETFB ETHE1 EWSR1 EXOC1 EXOC2 EXOC3 EXOC4 EXOC5 EXOC7 EXOC8 EZR FADS1 FAF2 FAM114A2 FAM120A FAM20B FAM91A1 FANCI FAR1 FARP1 FARSA FARSB FASN FASTKD2 FASTKD4 FAU FDFT1 FDPS FECH FEN1 FERMT2 FH FHL2 FIS1 FKBP10 FKBP15 FKBP2 FKBP3 FKBP4 FKBP8 FKBP9 FLAD1 FLII FLNA FLNB FLOT1 FLOT2 FLYWCH2 FMNL1 FMR1 FNDC3B FOCAD FSCN1 FTH1 FTSJ3 FUBP1 FUBP3 FUS FXR1 FXR2 FYN G3BP1 G3BP2 G6PD GAA GALNT2 GALNT6 GALNT7 GANAB GAPDH GART GATD3 GBA1 GBF1 GCC2 GCN1 GDI2 GEMIN4 GEMIN5 GET3 GFM1 GFPT1 GGH GIGYF2 GLB1 GLG1 GLO1 GLRX3 GLS GMPS GNA11 GNA13 GNAI2 GNAI3 GNAS GNB1 GNB2 GNB4 GNG12 GNL3 GNPAT GNS GOLGA2 GOLGA4 GOLGB1 GOLIM4 GORAB GORASP2 GOSR1 GOSR2 GOT2 GPD2 GPI GPKOW GPRC5A GPX8 GRB2 GRHPR GRPEL1 GRSF1 GRWD1 GSK3B GSPT1 GSR GSTK1 GTF2F1 GTF2F2 GTF2I GTPBP1 GTPBP10 GTPBP4 GUSB GYG1 GYS1 H1-2 H3C15 H4C1 HACD3 HACL1 HACL2 HADH HADHA HADHB HAGH HARS1 HBS1L HCCS HCFC1 HDGF HDHD5 HDLBP HEATR1 HERC5 HEXA HEXB HGS HIBADH HIBCH HINT1 HINT2 HK2 HLA-A HLA-C HLTF HM13 HMCES HMGB2 HMOX2 HNRNPA0 HNRNPA2B1 HNRNPA3 HNRNPAB HNRNPC HNRNPD HNRNPDL HNRNPF HNRNPH1 HNRNPH3 HNRNPK HNRNPL HNRNPLL HNRNPM HNRNPR HNRNPU HNRNPUL1 HPD HPDL HSD17B10 HSD17B11 HSD17B12 HSD17B4 HSDL2 HSP90AA1 HSP90AB1 HSP90B1 HSPA14 HSPA4 HSPA4L HSPA5 HSPA8 HSPA9 HSPB1 HSPD1 HSPE1 HSPH1 HTATIP2 HUWE1 HYOU1 IARS1 IARS2 ICAM1 IDE IDH1 IDH2 IDH3A IDH3B IDH3G IDI1 IFI30 IFITM3 IGF2BP1 IGF2BP2 IGF2BP3 IGF2R IKBIP ILF2 ILF3 ILK IMMT IMPDH2 INF2 IPO5 IPO7 IQGAP1 IST1 ITCH ITGA3 ITGAV ITGB1 ITGB5 ITPR1 ITPR3 IVD JAK1 JUP KARS1 KHDRBS1 KHSRP KIF11 KIF14 KIF1C KIF23 KIF2A KIF2C KIF5B KIFC3 KPNA2 KPNA3 KPNA4 KPNA6 KPNB1 KRAS KRT18 KTN1 KYNU L1CAM L2HGDH LACTB2 LAMA1 LAMB1 LAMC1 LAMP1 LAMP2 LAMTOR1 LAMTOR2 LAMTOR3 LAMTOR5 LANCL1 LAP3 LARP1 LARP4 LARP4B LARS1 LARS2 LASP1 LBR LCLAT1 LDHA LDHB LDLR LETM1 LGALS1 LGALS3 LGALS3BP LGMN LIFR LIMA1 LIMCH1 LIMS1 LIN7C LMAN1 LMAN2 LMAN2L LMNA LMO7 LNPEP LONP1 LONP2 LPCAT1 LPGAT1 LRCH3 LRP8 LRPAP1 LRPPRC LRRC40 LRRC47 LRRC59 LRRC8D LRRFIP1 LSG1 LSM12 LSM14A LSM2 LSM4 LSS LTA4H LTN1 LUC7L2 LUC7L3 LUZP1 LYN M6PR MACF1 MAGED2 MAN2A1 MAN2B1 MANF MAP2K1 MAP3K20 MAP4 MAP4K4 MAP7 MAP7D3 MAPRE1 MARCKS MARK2 MAT2A MATR3 MBNL1 MBOAT7 MCAM MCAT MCCC2 MCFD2 MCM3 MCM4 MCM5 MCM6 MCM7 MCTS1 MDH1 MDH2 ME2 MESD MET METAP1 METAP2 METTL13 MGST3 MIA2 MIA3 MID1 MINPP1 MIPEP MISP MLEC MLH1 MLKL MMP15 MOGS MOSPD2 MOV10 MPP7 MPRIP MPST MPZL1 MRC2 MRPL1 MRPL10 MRPL12 MRPL13 MRPL15 MRPL19 MRPL3 MRPL37 MRPL39 MRPL4 MRPL44 MRPL45 MRPL46 MRPL49 MRPL50 MRPL9 MRPS10 MRPS16 MRPS18B MRPS2 MRPS22 MRPS23 MRPS26 MRPS27 MRPS31 MRPS34 MRPS35 MRPS5 MRPS7 MRPS9 MRRF MRTO4 MSH2 MSH3 MSH6 MSI2 MSLN MSN MT-CO2 MT-ND4 MTCH2 MTDH MTHFD1 MTHFD1L MTHFD2 MTOR MTPAP MTREX MTX2 MVP MYBBP1A MYCBP2 MYDGF MYH10 MYH9 MYL6 MYO1B MYO1C MYO1E MYO5A MYOF MYPN MZT2B NAA10 NAA15 NAA25 NAA35 NAA50 NACA NAGLU NAMPT NAP1L1 NAP1L4 NAPA NAPG NARS1 NARS2 NAT10 NAV1 NAXE NBAS NCAPD2 NCAPG NCAPG2 NCAPH NCBP1 NCEH1 NCKAP1 NCLN NCSTN NDUFA10 NDUFA5 NDUFA8 NDUFA9 NDUFAB1 NDUFAF2 NDUFB10 NDUFS1 NDUFS2 NDUFS3 NDUFV1 NDUFV2 NEDD1 NELFA NELFB NELFE NEMF NENF NF1 NFS1 NHERF1 NHERF2 NHSL3 NIBAN2 NIFK NIPSNAP1 NIT2 NLN NMD3 NME1 NMT1 NOA1 NOB1 NOLC1 NONO NOP16 NOP2 NOP56 NOP58 NOSIP NPC1 NPC2 NPEPPS NPLOC4 NPM1 NPM3 NPR3 NPTN NPTX1 NQO1 NRAS NSDHL NSF NSUN2 NT5C3A NT5DC2 NTPCR NUCB1 NUCB2 NUCLEOLIN NUDC NUDT21 NUDT5 NUDT9 NUFIP2 NUP133 NUP155 NUP160 NUP205 NUP210 NUP214 NUP62 NUP88 NUP93 NUP98 NXF1 OARD1 OAS3 OAT OCIAD1 OCRL OGDH OGT OLA1 OPA1 OSBP OSBPL10 OSBPL8 OSBPL9 OTUD6B OXCT1 OXSR1 P3H1 P4HA1 P4HB PA2G4 PABPC4 PACSIN2 PACSIN3 PAFAH1B1 PAICS PAIP1 PAK2 PAK4 PALLD PAPSS2 PARK7 PARP1 PARP9 PARVA PATL1 PAWR PC PCBP1 PCBP2 PCID2 PCK2 PCM1 PCMT1 PCNA PCYOX1 PDAP1 PDCD10 PDCD4 PDCD5 PDCD6 PDCD6IP PDHA1 PDHB PDHX PDIA3 PDIA4 PDIA6 PDLIM1 PDLIM5 PDLIM7 PDS5A PEBP1 PEG10 PELO PEX14 PFAS PFDN5 PFDN6 PFKL PFKM PFKP PFN1 PGAM1 PGAM5 PGD PGK1 PGM1 PGRMC1 PGRMC2 PHB1 PHB2 PHGDH PI4K2A PI4KA PICALM PIGG PIGK PIGS PIGT PIK3C2A PIK3C3 PIK3R4 PIN4 PITRM1 PKM PKN2 PKP3 PLAA PLBD2 PLCB3 PLEC PLIN3 PLK1 PLOD1 PLOD2 PLOD3 PLRG1 PLS3 PLXNB2 PMPCA PMPCB PNPLA4 PNPLA6 PNPT1 PODXL POFUT1 POGLUT1 POGLUT2 POGLUT3 POLD1 POLDIP2 POLDIP3 POLE POLR2A POLRMT PON2 POP1 POR PPA1 PPA2 PPFIBP1 PPIA PPIB PPID PPIF PPP1CA PPP1CB PPP1R12A PPP2CB PPP2R1A PPP2R5C PPP2R5D PPT1 PPT2 PQBP1 PRC1 PRCP PRDX1 PRDX2 PRDX3 PRDX4 PRDX5 PRDX6 PREB PREPL PRKACB PRKAR1A PRKAR2A PRKCSH PRKDC PRKRA PRMT1 PRMT5 PRORP PRPF19 PRPF3 PRPF31 PRPF4 PRPF6 PRPF8 PRPS1 PRPSAP1 PRRC1 PRRC2A PRRC2B PRRC2C PRSS21 PRSS23 PRSS56 PSAP PSAT1 PSMA1 PSMA2 PSMA3 PSMA4 PSMA5 PSMA6 PSMA7 PSMB1 PSMB3 PSMB4 PSMB5 PSMB6 PSMB7 PSMC1 PSMC2 PSMC3 PSMC4 PSMC5 PSMC6 PSMD1 PSMD11 PSMD12 PSMD13 PSMD2 PSMD3 PSMD4 PSMD6 PSMD7 PSMD8 PSME1 PSME2 PSME3 PTBP1 PTBP3 PTCD1 PTCD3 PTGES2 PTGES3 PTGFRN PTK2 PTP4A1 PTPN1 PTPN11 PTPRF PTPRJ PTPRS PTRH2 PUF60 PUM1 PUM2 PURA PUS1 PUS7 PVR PXDN PYCR1 PYCR2 PYGB PYM1 QPCTL QSOX2 RAB10 RAB11B RAB11FIP1 RAB12 RAB13 RAB14 RAB17 RAB18 RAB1A RAB1B RAB20 RAB21 RAB22A RAB23 RAB2A RAB31 RAB32 RAB34 RAB35 RAB3GAP1 RAB3GAP2 RAB4A RAB5A RAB5B RAB5C RAB6A RAB7A RAB8A RAB9A RACGAP1 RACK1 RAD23B RAE1 RAI14 RALA RALY RAN RANBP1 RANBP2 RANGAP1 RAP1B RAP2C RAPH1 RARS1 RAVER1 RBBP7 RBM12 RBM14 RBM22 RBM28 RBM3 RBM39 RBM4 RBM47 RBMS2 RBMX RCC2 RCN1 RCN2 RCN3 RDH11 RDH13 RDX RECQL REEP5 RETSAT RFC2 RFC3 RFC4 RFC5 RHEB RHOA RHOB RHOG RHOT1 RMDN1 RMDN3 RNF213 RNH1 ROCK2 ROR2 RPA1 RPAP3 RPF2 RPL10 RPL10A RPL11 RPL12 RPL13 RPL13A RPL14 RPL15 RPL17 RPL18 RPL18A RPL19 RPL21 RPL22 RPL22L1 RPL23 RPL23A RPL24 RPL26 RPL27 RPL27A RPL28 RPL29 RPL3 RPL30 RPL31 RPL32 RPL34 RPL35 RPL35A RPL36 RPL36A RPL37A RPL38 RPL4 RPL5 RPL6 RPL7 RPL7A RPL8 RPL9 RPLP2 RPN1 RPN2 RPS10 RPS11 RPS12 RPS13 RPS14 RPS15 RPS15A RPS16 RPS17 RPS18 RPS19 RPS2 RPS20 RPS21 RPS23 RPS24 RPS25 RPS27L RPS28 RPS29 RPS3 RPS3A RPS4X RPS5 RPS6 RPS7 RPS8 RPS9 RPSA RPTOR RRAS2 RRBP1 RRM1 RRS1 RSL1D1 RSU1 RTCA RTCB RTN3 RTN4 RTN4IP1 RTRAF RUVBL1 RUVBL2 S100A10 S100A11 S100A13 S100A4 S100A6 SACM1L SAMD4B SAMM50 SARNP SARS2 SART1 SBDS SCAMP1 SCAMP3 SCARB1 SCARB2 SCD SCFD1 SCP2 SCRIB SCYL1 SCYL2 SDCBP SDF2L1 SDF4 SDHA SDHB SEC11A SEC13 SEC22B SEC23A SEC23B SEC23IP SEC24A SEC24B SEC24C SEC24D SEC31A SEC61A1 SEC63 SEH1L SERBP1 SERPINB6 SERPINH1 SETD3 SF1 SF3A1 SF3A3 SF3B1 SF3B2 SF3B3 SF3B4 SFN SFPQ SFXN1 SFXN3 SH2D4A SH3D19 SH3GLB1 SH3KBP1 SH3PXD2B SHMT1 SHMT2 SHOC2 SKIC2 SKIC3 SKIC8 SKP1 SLC12A4 SLC16A1 SLC16A3 SLC1A4 SLC1A5 SLC25A1 SLC25A10 SLC25A11 SLC25A12 SLC25A13 SLC25A24 SLC25A3 SLC25A5 SLC25A6 SLC27A2 SLC2A1 SLC30A1 SLC35B2 SLC38A1 SLC38A2 SLC39A10 SLC3A2 SLC7A1 SLC7A5 SLIRP SMC1A SMC2 SMC3 SMC4 SMCHD1 SMG1 SMU1 SNAP23 SNAP29 SNCG SND1 SNRNP200 SNRNP40 SNRNP70 SNRPA SNRPC SNRPD3 SNTB2 SNW1 SNX1 SNX12 SNX2 SNX27 SNX3 SNX5 SNX6 SNX9 SOAT1 SOD1 SOD2 SORBS2 SORD SPAST SPATS2 SPATS2L SPCS2 SPCS3 SPECC1 SPECC1L SPG21 SPG7 SPR SPRYD7 SPTAN1 SPTBN1 SPTBN2 SPTLC1 SPTLC2 SQSTM1 SRP14 SRP19 SRP54 SRP68 SRP72 SRP9 SRPK1 SRPK2 SRPRA SRPRB SRRM2 SRRT SRSF1 SRSF11 SRSF2 SRSF3 SRSF6 SRSF7 SSB SSBP1 SSR1 SSR4 SSRP1 STAM STAU2 STIM1 STIP1 STK26 STOM STOML2 STRAP STRN STT3A STT3B STX10 STX12 STX16 STX5 STX6 STX7 STXBP1 STXBP3 SUB1 SUCLA2 SUCLG1 SUCLG2 SUMF2 SUPT16H SUPV3L1 SURF4 SWAP70 SYMPK SYNCRIP SYPL1 TACC2 TACO1 TAGLN2 TALDO1 TANC1 TAOK1 TAOK3 TAP1 TAP2 TAPBP TARDBP TARS1 TARS2 TBC1D10B TBL2 TCEA1 TCF25 TCOF1 TCP1 TDRD3 TECR TEX10 TFAM TFB2M TFCP2 TFRC TGFBR1 THEM6 THOC2 THOC6 THRAP3 TIA1 TIAL1 TIMM13 TIMM44 TIMM50 TIMM8A TKT TLN1 TM9SF2 TM9SF3 TM9SF4 TMED1 TMED10 TMED2 TMED3 TMED4 TMED5 TMED9 TMEM165 TMEM205 TMEM214 TMEM33 TMEM43 TMEM87A TMOD3 TMPO TMX1 TMX2 TMX3 TNFRSF10A TNPO1 TNPO3 TNS1 TNS3 TOE1 TOMM22 TOMM34 TOMM40 TOMM70 TOP2A TOP3B TOR1A TOR1AIP2 TPBG TPD52 TPD52L2 TPI1 TPM3 TPP2 TPR TPT1 TRA2B TRAF4 TRAP1 TRAPPC11 TRAPPC3 TRAPPC4 TRAPPC8 TRIM25 TRIM27 TRIM28 TRIM29 TRIOBP TRIP11 TRIP13 TRMT10C TSFM TSLIG3A TSLIG3B TSN TTF2 TTI1 TTK TUBA1B TUBA1C TUBB TUBB4B TUBB6 TUBG1 TUBGCP2 TUBGCP3 TUBGCP4 TUFM TUT4 TWF1 TXLNA TXLNG TXN TXNDC12 TXNDC5 TXNL1 TXNRD1 TXNRD2 TYMS U2AF1 U2AF2 UBA1 UBAP2 UBAP2L UBE2G2 UBE2I UBE2V2 UBR4 UBTF UBXN4 UCHL5 UFD1 UFL1 UFM1 UFSP2 UGGT1 UGP2 UMPS UNC45A UNG UPF1 UPF2 UPF3B UQCRB UQCRC1 UQCRC2 URI1 USO1 USP10 USP14 USP39 USP5 USP7 USP8 UTP20 VAC14 VAMP3 VAMP7 VAMP8 VAPA VAPB VARS1 VASP VAT1 VBP1 VCL VCP VDAC1 VDAC2 VDAC3 VIM VLDLR VPS11 VPS13C VPS16 VPS18 VPS26A VPS26B VPS28 VPS29 VPS33A VPS35 VPS39 VPS45 VPS50 VPS52 VPS53 VRK2 VTI1B VWA8 WARS1 WASF2 WASHC4 WASHC5 WASL WBP11 WDFY1 WDR1 WDR11 WIPF2 WLS WNK1 WWP2 XAB2 XPNPEP3 XPO1 XPO5 XRCC5 XRCC6 XRN1 YARS1 YARS2 YBX1 YBX3 YES1 YIF1B YIPF5 YME1L1 YTHDC2 YTHDF1 YTHDF2 YTHDF3 YWHAB YWHAE YWHAG YWHAH YWHAQ YWHAZ ZC3H15 ZC3H7A ZC3H7B ZC3HAV1 ZMPSTE24 ZNF207 ZNF598 ZNF622 ZW10
